Paper: PMC5664811
Source: Rummagene, which extracts columns of genes from supplementary tables. Genes are given as human symbols even where the study used another organism, and not in the table's order.

Column: 13073_2017_484_MOESM2_ESM.xlsx-Table_S2-Unnamed_2
Caption: coding regions and selected introns of genes with known association in cancer (Additional file **2**)  Detail of the 435-gene panel. (XLSX 16 kb)
Genes (40): BIRC2, BCL11A, ALK, ATR, ABL1, BCL6, ABL2, AR, AXIN1, ADGRA2, ATRX, BCL9, AXIN2, BCL11B, ARAF, ATM, BCL2, BIRC3, AXL, BLM, ASXL1, AURKB, BCORL1, APC, ARID1A, ACVR1B, BCOR, AKT1, ARID2, BAP1, AKT2, ARID1B, ACVR2A, AMER1, BARD1, ARID5B, AURKC, BCL2L1, AKT3, AURKA

Column: 13073_2017_484_MOESM2_ESM.xlsx-Table_S2-Unnamed_4
Caption: coding regions and selected introns of genes with known association in cancer (Additional file **2**)  Detail of the 435-gene panel. (XLSX 16 kb)
Genes (40): BRCA1, BRD4, BRCA2, CDKN1B, CDH2, CDK1, CDK8, BUB1B, CDK5, CD86, CD79B, CDK7, CD79A, BRAF, CD80, CDH11, BRIP1, CCNE1, CCR4, CDK9, CCND3, CDH1, CBFB, CDH5, BTK, CDKN1A, BMPR1A, CDK2, CDK6, CD40, BTG1, CD276, CDK12, CD274, CCND2, CBL, CCND1, CDC73, CARD11, CDK4

Column: 13073_2017_484_MOESM2_ESM.xlsx-Table_S2-Unnamed_6
Caption: coding regions and selected introns of genes with known association in cancer (Additional file **2**)  Detail of the 435-gene panel. (XLSX 16 kb)
Genes (40): CRTC1, CIC, EPHA3, EPHB1, CHD4, CHEK1, CDKN2A, CRKL, CDKN2C, EP300, EPHB6, CTNNB1, CREBBP, DAXX, CDKN2B, CHD2, CHEK2, EML4, EMSY, DDR2, DOT1L, DNMT3A, DDR1, CYLD, EPHA5, CTNNA1, EPHA2, EPHA7, CUL3, CTCF, EGFR, CSF1R, EPCAM, DDX5, ERBB2, DCLRE1C, CTLA4, CTNNA2, DICER1, CUX1

Column: 13073_2017_484_MOESM2_ESM.xlsx-Table_S2-Unnamed_8
Caption: coding regions and selected introns of genes with known association in cancer (Additional file **2**)  Detail of the 435-gene panel. (XLSX 16 kb)
Genes (39): FLCN, FANCL, FH, FANCA, FGFR3, FANCF, ETS1, ETV1, ERBB3, ERG, FLI1, GLI1, FGFR1, FOXA1, FLT1, GATA4, FLT3, GATA6, ERRFI1, ETV4, FGFR4, FANCG, ERBB4, FOXO1, ESR1, FGFR2, ETV6, FOXP1, EZH2, ETV5, FANCE, GATA2, FRS2, FBXW7, FANCC, FANCB, FAT1, FANCD2, GATA3

Column: 13073_2017_484_MOESM2_ESM.xlsx-Table_S2-Unnamed_10
Caption: coding regions and selected introns of genes with known association in cancer (Additional file **2**)  Detail of the 435-gene panel. (XLSX 16 kb)
Genes (40): HNF1A, IGF2, JAK2, IRF2, IDH1, INHBA, HSP90AA1, KDM5C, IL4R, IKBKE, KDM6A, HDAC1, GRIN2A, JUN, HRAS, KDM5A, HDAC2, IDH2, GRM3, HIF1A, IGF2R, IRS2, KDR, IGF1R, GSK3B, INPP4B, JAK1, GNAQ, IRF4, IL2RG, HNF4A, IKZF1, GNA11, KEAP1, HGF, IKBKB, GNAS, CILK1, HSP90AB1, GNA13

Column: 13073_2017_484_MOESM2_ESM.xlsx-Table_S2-Unnamed_12
Caption: coding regions and selected introns of genes with known association in cancer (Additional file **2**)  Detail of the 435-gene panel. (XLSX 16 kb)
Genes (39): KMT2A, MAPK8, MAGI3, MCL1, MDM4, MAML2, MAPK6, MET, KMT2D, MAPK4, MITF, LZTR1, MBD1, LIG3, KLF6, MLH1, MED12, LMO1, MEF2B, KISS1R, MAPK1, KLHL6, MDM2, KIT, MAP3K7, MAP2K4, LYN, KLF5, KRAS, LPP, KMT2C, MAPK3, MEN1, MAP3K1, MAP2K2, MAPK7, MALT1, MAP2K1, MAGI2

Column: 13073_2017_484_MOESM2_ESM.xlsx-Table_S2-Unnamed_14
Caption: coding regions and selected introns of genes with known association in cancer (Additional file **2**)  Detail of the 435-gene panel. (XLSX 16 kb)
Genes (40): MYCN, MTOR, NTRK2, MN1, PAX7, NUP214, MYC, NSD1, NTRK1, MYCL, NOTCH2, NKX2-1, NF2, PRKN, NTRK3, MST1R, PAK3, MTRR, MSH2, MRE11, MUTYH, NF1, NCOA2, NRG1, NCOA1, NOTCH1, NFKBIA, NBN, NFKB1, NRAS, MYD88, PARP1, PALB2, MSH6, NFE2L2, NOTCH4, PAX3, NFKB2, MTR, NOTCH3

Column: 13073_2017_484_MOESM2_ESM.xlsx-Table_S2-Unnamed_16
Caption: coding regions and selected introns of genes with known association in cancer (Additional file **2**)  Detail of the 435-gene panel. (XLSX 16 kb)
Genes (40): PMS1, PLK1, PDK1, PAX8, PDGFRA, PIK3R1, PRKCI, PLAG1, PDCD1, PGAP3, PIK3C2G, PLCG2, PTEN, PBRM1, PDGFRB, POLE4, PTCH1, PPP6C, PIK3CD, PMS2, PPP2R1A, PIK3R3, PRKAR1A, PLCG1, POLR2A, PRDM1, PRKDC, POLD1, PPARG, PIK3CB, PBX1, PREX2, PIK3CG, PDCD1LG2, PIK3R2, POLE, PRSS1, PIK3C2A, PIK3C2B, PIK3CA

Column: 13073_2017_484_MOESM2_ESM.xlsx-Table_S2-Unnamed_18
Caption: coding regions and selected introns of genes with known association in cancer (Additional file **2**)  Detail of the 435-gene panel. (XLSX 16 kb)
Genes (40): SCN8A, QKI, RPS6, RAF1, RYR1, RAD51D, RB1, PTK2, RAD51, RUNX1T1, RBM10, RPTOR, PTPRD, RNF2, SDHA, SDHD, RAD17, RUNX1, PTPRT, SDHB, RHEB, RAC1, RICTOR, RET, RNF43, ROS1, REL, PTPN11, RHOA, SDHC, PXDNL, RAD50, RPS6KA2, RNASEL, RALGDS, SETD2, PTGS2, RAD51C, RPS6KB1, RASA1

Column: 13073_2017_484_MOESM2_ESM.xlsx-Table_S2-Unnamed_20
Caption: coding regions and selected introns of genes with known association in cancer (Additional file **2**)  Detail of the 435-gene panel. (XLSX 16 kb)
Genes (39): TFE3, SMO, STAT3, TGFBR2, TET2, SSTR5, SMARCA4, SOX11, TAF1, TCF7L1, SOX10, TMPRSS2, TGFB2, SOS1, STK11, SOX9, SLIT3, TCF7L2, SH2D1A, TEK, SGK1, SMAD4, STAG2, SUFU, SLIT2, SF3B1, SOX2, STAT4, TERT, SRC, SMAD3, SSTR1, SMAD2, SSTR2, SPOP, SETDB1, SMARCB1, SPEN, SSTR3

Column: 13073_2017_484_MOESM2_ESM.xlsx-Table_S2-Unnamed_22
Caption: coding regions and selected introns of genes with known association in cancer (Additional file **2**)  Detail of the 435-gene panel. (XLSX 16 kb)
Genes (35): CCN6, TSC1, XPO1, VHL, TSC2, TNFRSF14, ZFHX3, TRIM33, TNK2, WRN, TP53, TNFAIP3, VTCN1, U2AF1, TSHR, TYMS, TP63, ZNF703, XRCC5, TOP1, TPR, WEE1, XRCC2, ZNF384, TNFRSF4, XPC, TRRAP, TOP2A, XRCC6, TPX2, ZNF521, ZNF217, UBR5, WT1, USP9X
